Paper: PMC5605627
Gene lists read by software from the paper's tables and supplementary files (Rummagene). Names were converted to human gene symbols, whatever the organism studied; row order is not kept.

Column: 41467_2017_690_MOESM9_ESM.xlsx-C_custom_neuronal_GO-Unnamed_1
Caption: 661 proteins; RNA log2FC neurite/soma > 1, P-values < 0.05; see also Supplementary Data **8**  Supplementary Data 8
Genes (299): PTTG1IP, LIFR, CALU, PDIA5, TMEM109, MANF, PDCD6IP, PDLIM5, ITGB1, TEX264, ITGAV, FNDC3B, LAMA1, MYO1E, PCOLCE, THBD, GFPT1, ANXA2, TYRO3, GSN, RBMS2, FMNL3, STARD10, CCN2, ITGA7, SPARC, NAGA, LOXL2, TPM1, PPFIBP2, PLEKHG3, FST, CCDC102A, HDLBP, SUSD2, CCN1, PAWR, SLC16A1, COL4A2, HSPG2, SRGN, UACA, TOR1AIP2, PODXL, EML3, CCT6B, NECAP2, YAP1, STXBP2, MICAL2, B4GALT1, GLIPR2, GATA4, LAMC1, SLC38A4, GAA, ITGA5, COL12A1, CALD1, MVP, ITGB5, MBTPS1, LRRC1, LAMB2, RAB11FIP5, TXNDC5, LGMN, PXDN, CSRP2, KANK1, MYL3, SNX7, ADAMTS15, ATP13A3, DAB2, IMPA2, COL1A2, ARHGAP29, PLAT, CNN1, CNN2, LAMP1, MYH11, SERPINH1, THBS1, P3H1, MBNL2, FKBP14, PALLD, PATJ, GMPPB, PDIA6, ELMO3, P4HA1, VCL, LDLRAP1, PHLDB2, NID1, P4HA2, PTH1R, HMOX1, MAN1A2, SNX9, FLRT2, FBXO2, CRTAP, TMED3, PDLIM7, BAIAP2L1, PTK6, STRA6, SLC12A4, PRSS35, ENPEP, COL3A1, TGFB1I1, OPLAH, SORD, CTSZ, GORASP2, FBLN1, EGFL7, CKAP4, ANXA6, SLC29A1, TXNDC12, MME, PLOD2, ERP44, GPX3, MOV10, SEC24D, TRIM25, TINAGL1, RCN1, RCN3, PDIA3, RAB3IL1, FKBP10, EGFLAM, PDGFRB, BGN, BAG2, RRAS2, TNC, TGFBR3, HEBP1, ITGB3, FLNA, LIPG, ST3GAL6, ANXA5, ZC3HAV1, COLEC12, WDR1, EPHB3, RPIA, ADAM19, HEATR5A, SMTN, TPM4, P4HB, F3, HS3ST1, WARS1, HTRA1, DUSP9, GNS, MYL9, FAM114A1, HHIP, CCNA2, PRRC1, MFGE8, GATA6, MYO1C, HKDC1, VNN1, LYN, SERPINE1, SLC7A1, COL1A1, BAG3, PDE1B, FAM3C, PCGF5, MYH9, VAMP3, ANLN, LRPAP1, NID2, LPIN1, PRSS12, FABP3, CPOX, CDH5, STX3, PTGFRN, TNFRSF10B, MYO1D, SOX17, LMNA, CHN2, SUMF1, HSPB1, LIMA1, FHL3, CLCN5, FUT8, COBLL1, CALR, ECHDC2, TAGLN, SLC6A15, CGNL1, LRP2, PLAUR, CCDC134, RIPK1, FKBP9, LDLR, CAPN6, ICAM1, SDC4, CSRP1, ACTN1, DES, TAGLN2, PDGFRA, SFMBT2, DOCK8, COL5A1, CAT, LSR, PVR, S100A13, DOCK5, TLN1, PLOD1, ANXA3, COPZ2, CTSD, KIT, FKBP7, B4GALT5, FKBP11, CUBN, ARPC1B, CDC42BPG, TRIP10, STAT3, ERP29, OTUD4, CAPN1, PARVA, MYOF, PAG1, ME1, PIK3CB, PACSIN2, KLF5, ISYNA1, ACADVL, PLSCR1, DNAJC10, MCC, LPCAT4, ARHGAP10, GXYLT1, CD9, COL4A1, MICU1, LAMB1, PRKAA2, FILIP1L, FBXO6, KANK2, CHST15, ADAMTS9, CNDP2, P3H2, BMPER, ACTN4, P3H4, IKBIP, RAD23A, RRBP1, BLVRB, CHST14, TAX1BP3, PBXIP1, PLOD3, NIBAN2, AHNAK, ARHGEF5, FLNB, PPIC, VANGL1, MGAT2
